Paper: PMC5728719 (part 1 of 6)
Source: Rummagene, which extracts columns of genes from supplementary tables. Genes are given as human symbols even where the study used another organism, and not in the table's order.

Column: elife-28415-fig6-data1.xlsx-HH13_leaders_v_all_other_invivo-Name
Caption: using primers flanking the region affected by each morpholino to demonstrate perturbation of translation (**Figure 6—source data 1**)  Primer sequences used to test activity of splice blocking morpholinos.The three morpholinos tested as well as the gene Ensemble IDs and primer sequences used to test morpholino activity are shown. Primers were also designed and used for sequence upstream of the region targeted by morpholino for controls
Genes (43): BPIFB3, C2, CHRDL2, CLCN1, COLQ, CWH43, DLG2, EVA1A, FETUB, FMO3, GABRB3, GALNT9, GPC3, HBZ, HEPACAM2, HHEX, HNF1B, IGSF1, KCNC2, KCTD16, KLHL32, LIX1, MAP3K9, MC3R, MECOM, MSX1, MYH14, MYL2, NHLH1, NR5A1, ODF2L, P2RY12, PKDREJ, PKP1, PPP1R9A, PTN, RDH10, RIPPLY1, SKAP1, TAGLN3, TEK, TRPM6, TTN

Column: elife-28415-fig6-data1.xlsx-HH13_trailers_v_all_other_inviv-Name
Genes (156): ABCA12, ABCA13, ACTA1, ACTG2, ADAMTS13, ADTRP, AGT, AIFM3, ALOX5AP, ALPK2, ANKRD42, ANXA13, APC2, APOH, AQP5, ARHGAP20, ASB11, ASB14, BAMBI, BCAS1, BEST3, BRINP3, BTN1A1, C1QTNF2, C7, CA7, CALB2, CAPS2, CAV3, CBLN2, CCDC198, CD79B, CDH20, CDH5, CEMIP, CFAP65, CHRDL1, CHRNB4, CNTN6, COL3A1, CPA6, CSMD3, CWH43, DENND2D, DLX1, DMRT3, DNAH9, DOCK2, DOCK3, EDN1, EOMES, F8, FAM81A, FBLN5, FGF1, FHL5, FLT1, GATA5, GLDN, GLIS1, GNG13, GPC3, GPR12, GPR6, GTF2A1L, HAND1, HEBP2, HEG1, HS3ST6, HTR1A, HTR2C, HYDIN, IL1RAPL1, ITIH2, KAZALD1, KCNS1, KLHL1, KLHL4, KLHL6, LAT2, LIPI, LRTM1, LUM, MAEL, MECOM, MISP, MKX, MLPH, MOV10, MUC6, MYH14, MYL2, MYO1H, MYOD1, MYOM1, MYOM3, MYT1, NIPAL1, NKX2-6, NRG1, NYX, OBSCN, ODF1, PDGFB, PDZD2, PHC3, PI16, PLA1A, PLCD4, PLEK2, PLVAP, PNPLA2, POLR3G, POPDC2, PTPN22, PTPRQ, RASD2, RERG, RIPPLY3, RRAD, RYR2, SERPINB10, SERPINB2, SH3TC1, SLC16A8, SLC6A5, SLC6A7, SMAD6, SMYD1, SPIRE2, SRMS, SSC4D, STEAP3, STK32B, SULT1C4, TBX20, TEK, TFPI2, TIE1, TMEM8B, TNFRSF1B, TNN, TNR, TRIM55, TRPM5, TRPV3, TSPAN1, TTN, UNC5B, VCAM1, VIP, VSX1, VWA3B, XIRP1, ZAP70, ZNF536

Column: elife-28415-fig6-data1.xlsx-HH15_leaders_v_all_other_invivo-Name
Genes (160): ABLIM2, ACTA1, ADAM8, ADAMTS10, ADAMTS7, ADCY3, ADCY8, AK9, ANKEF1, ANKS4B, AQP3, ASTN1, BLK, C1orf116, C2CD4C, CALCA, CASZ1, CATSPERE, CAV1, CDH10, CDH7, CEBPB, CHAC1, COL9A1, COL9A3, COLQ, CRHR1, CSGALNACT1, CSMD1, CSMD3, DACT2, DHRS9, DOK2, DRAXIN, DSCAM, EDNRB, EMX2, EPHA7, EPHX4, F7, FBXO16, FGF4, FRS3, GABRA4, GAL3ST1, GDF10, GJB1, GOLPH3L, GPRIN3, GRIN3A, GRP, GSTA3, GTF2A1L, HAPLN2, HBG1, HGD, HIVEP2, HOXB1, HPGDS, HPSE, IFIH1, IL15, IL22RA1, IQSEC3, ITGA2, IYD, KCNJ15, KCNJ8, KIAA0513, KIF6, KLHL4, KMO, LAMC3, LGALS2, LGR6, LMX1A, LRIG1, LRRC3B, MAP3K19, MAT1A, MATN3, MBP, MCMDC2, MCOLN3, MKX, MMEL1, MOXD1, MUC13, MUC16, MYH14, NAALAD2, NDP, NEU4, NINJ2, NKAIN1, NOG, NR4A2, NTN1, NTRK1, OTOGL, P2RY4, PAQR7, PAX3, PDC, PDGFA, PIK3AP1, PLP1, PLXNA4, PNMT, PPM1L, RAB11FIP5, RBM44, RBPJL, RCAN2, RDH8, RERG, RFX8, RGS8, RIPK4, RNF43, ROS1, RYR2, SACK1A, SAMSN1, SCIN, SCTR, SCUBE2, SEMA7A, SEZ6L, SHH, SHISA3, SLC12A5, SLC15A2, SLC4A4, SLC7A10, SMPD3, SNX18, SOX10, SRGN, STEAP3, STK32A, SYNDIG1, TAFA5, TAT, TEK, TG, TIE1, TMEM116, TMEM59L, TMPRSS3, TRAF3IP3, TRPM3, TTN, UNC5D, USF1, USP13, VCAM1, VGLL2, VWC2, ZIC1

Column: elife-28415-fig6-data1.xlsx-HH15_trailers_v_all_other_inviv-Name
Genes (233): ABCA1, ACSBG1, ACTA1, ADAM19, ADAMTSL3, ADARB2, ADCY1, ADGRB3, ADORA2A, AGR2, AGR3, AGT, ALLC, AMIGO3, ANGPTL4, AOAH, BAIAP2L2, BPIFB3, BRINP2, BRINP3, BTBD17, C1QTNF12, C9orf152, CA12, CA13, CA7, CACNG4, CALCA, CAPSL, CBLN4, CCDC60, CD101, CD93, CDH12, CDH13, CDH22, CDH4, CELF5, CFAP73, CH25H, CHAT, CHGA, CHRNA10, CHRNA3, CHRNB4, CITED4, CLBA1, CNRIP1, CNTN2, COLEC11, CORIN, CPEB2, CRHR1, CRYBA4, CRYBB1, CSRP1, CTNNA3, CUEDC1, CWH43, CX3CL1, DAW1, DLG2, DNAH5, DOCK3, DRD5, EDN1, EGR1, ELAVL4, EMILIN3, ERICH3, FBLN5, FCER2, FGF16, FGF8, FOXN4, FSD2, FSTL5, GADL1, GALNT9, GATA5, GATA6, GLRB, GNA14, GNG13, GPD1, GPM6A, GPR20, GRIN2A, HAND1, HAPLN2, HCN2, HLX, HMX1, HMX2, HOXA3, HS3ST4, HS3ST5, HSD17B2, IRF1, ISM1, KAZALD1, KCNH7, KCNIP1, KCNK10, KCNK3, KIAA0040, KIF19, KLHL40, LAMA2, LGALS2, LIX1, LMO2, LOX, LOXL4, LPAR3, LRFN2, LRRC17, MAP1B, MASP2, MEP1B, MGP, MMD2, MYH14, MYL2, MYO5C, MYT1, NALF2, NEFH, NEFM, NEUROD1, NEUROD4, NGEF, NHLH1, NIPAL4, NKX2-5, NKX2-6, NOG, NOL4, NOS1, NR2E3, NR3C1, NRIP3, NTSR1, P2RY4, PADI1, PADI3, PAX1, PDGFRB, PDLIM1, PERM1, PIGR, PIK3R6, PJVK, PKD1L3, PLCXD1, PLEK2, PLEKHG5, PLEKHN1, POU4F3, PPFIA2, PPP1R17, PPP1R1C, PPP2R2C, PRDM12, PRDM6, PRDM8, PRKCH, PROCA1, PROK2, PROZ, PTPRR, RAD9B, RASD1, RASGRP1, RCSD1, RFX4, RGSL1, RHOV, RIPOR2, RIPPLY3, RPE65, RTN1, RUNX2, SBK1, SCG3, SCTR, SFRP5, SHOX2, SIGIRR, SLAIN1, SLC22A7, SLC5A1, SLC6A7, SLCO2B1, SLCO4A1, SOD3, SOST, SPIRE2, SPRY2, SRRM3, SSC4D, SSTR3, ST18, STAB2, STARD10, SYNDIG1L, SYT4, TAGLN, TAGLN3, TBC1D8, TEK, TFCP2L1, TGM2, TLR4, TLX2, TMEM132E, TMEM163, TMEM196, TMEM268, TMEM88, TNNI2, TNNT3, TPBGL, TRAPPC3L, TRMT9B, TRPC7, TSGA10, UGT8, VGLL2, WDFY4, WFIKKN2, XRRA1, ZPLD1

Column: elife-28415-fig1-data1.xlsx-Front_15_v_15_Stream_bulk-Name
Caption: isolated, confirming a conserved invasion signature within the front migrating cells (Figure 1B and **Figure 1—source data 1**)  Bulk RNA-seq differential expression gene lists.All differential expression thresholds were set at log2 fold-change (FC) greater than 2 or less than −2 and False Discovery Rate (FDR) less than 0.05. Individual pairwise comparisons are displayed as individual tabs within the spreadsheet
Genes (77): ABCA3, ACTA1, ACTC1, ACTG2, ADAMTSL1, ADAMTSL3, AGR3, ANXA1, ASS1, ATP8A2, BAMBI, BPIFB3, C1QTNF12, C7, CALCA, CBLN1, CBLN4, CDH12, CDH7, CHGA, CHRNA3, CLDN16, CLIC6, COLEC11, DIRAS2, DLX6, DPYS, DRAXIN, EDN1, FGF3, FOXG1, GABRE, GATA5, GATA6, HAND1, HEBP2, HHEX, HSPB1, ITGB1BP2, KAZALD1, KRT78, MOV10L1, MYH14, MYL2, MYL3, MYOM1, MYRIP, NEUROD1, NKX2-5, NKX2-6, NOX3, NRSN1, NSUN7, PKP2, PLEKHS1, POPDC2, PRDM12, RBM24, RBPMS2, SH3BGR, SLC16A12, SMAD6, SMYD1, SNTG2, SOX10, TAGLN, TBX15, TLX1, TMEM163, TNNC1, TNNI1, TNNT2, TNNT3, TRIM55, UGT8, UNC5B, ZPLD1

Column: elife-28415-fig1-data1.xlsx-Front_13_v_13_Stream_bulk-Name
Genes (258): AASS, ABCA13, ABRA, ACKR2, ACKR4, ACOX2, ACSS1, ACTC1, ACTG2, ADAMTS13, ADAMTS15, ADAMTS5, ADAMTSL3, ADGB, ADGRL4, ADGRV1, ADPRHL1, AGTPBP1, AGTR2, AGXT2, ALDH8A1, ALX1, AMPH, ANPEP, ANXA1, APCDD1, ARHGAP15, ARRDC4, ASS1, ATF3, AXDND1, BCAR3, BCO2, BLNK, BRINP3, C1QTNF12, C20orf96, C21orf58, C6orf163, CA12, CA8, CALCA, CAMKK1, CAPN3, CASZ1, CAV3, CCDC148, CDH5, CFAP251, CFAP69, CFTR, CHODL, CHRNA3, CHRNB4, CLCN1, CLDN16, CLEC19A, CNKSR1, CNRIP1, CNTN2, COL13A1, COLEC11, COLQ, CORO2A, CRHR1, CRISPLD2, CRYAB, CYP26C1, CYSLTR1, DES, DIO1, DIPK1B, DIPK2B, DIRAS2, DLL4, DLX1, DLX6, DPEP1, DPYS, DRAM1, DRC5, ENTPD3, EPHA4, EPHA7, ERC2, FAM180A, FAM3B, FAM81A, FAS, FBP1, FFAR4, FGF10, FGF3, FGL1, FLT1, FLT4, FNDC4, FOXG1, FST, FXYD6, GABRA6, GABRE, GATA5, GATA6, GCG, GDAP1, GHRH, GK5, GLRB, GMIP, GNGT2, GPC3, GRM5, HAND1, HCN1, HOMER1, HTR1D, IL1RAPL1, IL20RA, INHBA, ITGB1BP2, ITGB5, JAG2, JAKMIP1, KAZALD1, KCNE3, KCNF1, KCNG1, KCNK9, KIT, KRT80, LINGO2, LMX1A, LPL, LRRC17, LRRN3, LUM, MACC1, MADCAM1, MAEL, MALL, MCF2L, MCMDC2, MCOLN3, MLC1, MMRN1, MOV10L1, MOXD1, MUC6, MYCT1, MYOM1, MYT1, NBL1, NCKAP5, NDRG1, NEUROD1, NHS, NIBAN1, NKX2-5, NKX2-6, NMNAT3, NOX3, NPFFR2, NR4A3, NRCAM, NTRK3, OCA2, ODAD2, ODF2L, OTOP1, OTX2, OVOL2, P2RX6, PADI1, PAK5, PAX1, PAX2, PDE8B, PDZD2, PHKA2, PJVK, PLCXD1, PLEK2, PLEKHN1, PRDM12, PROX1, PRSS35, PRUNE2, PSCA, PTN, RAB37, RAB39A, RAC2, RASSF9, RBBP8NL, RBM47, RBP4, RBPMS2, RERG, RETREG1, RGR, ROPN1L, RSPO2, SARM1, SASH3, SCARF1, SCN1A, SCNN1B, SELE, SELP, SERINC2, SESN3, SH2D3C, SH3TC1, SHC4, SHISA3, SLC16A12, SLC1A3, SLC30A10, SLC60A1, SLC6A1, SLC7A10, SMOC1, SOX10, SSTR2, SSX2IP, STEAP3, STK32A, STYK1, SVOPL, SYCP2, SYT8, TAGLN, TCTN3, TENM1, TENT5D, TIE1, TLX1, TMC3, TNNI1, TNNI3K, TNNT2, TOX, TPH1, TRPM1, TSNAXIP1, TTC39A, TTLL2, USH1C, VIT, WNT11, WSCD2, ZBBX, ZBTB40, ZBTB6, ZNF322, ZNF488, ZPLD1

Column: elife-28415-fig1-data1.xlsx-Front_13_v_Front_15_bulk-Name
Genes (223): AASS, ABCA13, ABRA, ACKR2, ACKR4, ACOX2, ADAMTS13, ADAMTS5, ADAMTSL1, ADCY3, ADCY8, ADGB, ADGRL4, ADGRV1, AGXT2, AKR1C1, AMPH, APCDD1, APOLD1, ARAP3, ARHGAP24, ARRDC4, ATP2C2, BCO2, BEND4, BLNK, BPIFB3, C1QTNF2, C1QTNF6, C20orf96, C21orf58, C6orf163, CA2, CAPN3, CAV3, CBLN4, CCDC148, CD93, CDH22, CDH5, CFAP251, CHGB, CHRD, CLCN1, CNKSR1, CNRIP1, COL4A4, COLQ, CORO2A, CPEB2, CPEB4, CRISPLD2, CRLF1, CTNNA3, CYSLTR1, DIO1, DIPK1B, DIPK2B, DIXDC1, DLL4, DNASE1L3, DPYS, EDN1, EFHC2, EMCN, ENTPD3, ENTREP1, ESAM, FAM180A, FAM3B, FAM81A, FBP1, FGF14, FGF3, FGL1, FLT1, FNDC4, FZD10, GABRG3, GAS6, GCG, GCHFR, GDAP1, GDPD1, GHRH, GLRB, GMIP, GNGT2, GPRIN2, HAL, HBE1, HBG1, HBG2, HBZ, HEBP2, HHEX, HTR1D, HTR1E, IL20RA, IL5RA, INHBA, JAKMIP1, KCNC4, KCNE3, KCNJ2, KCNK5, KDR, KIF1A, KLHL4, KRT80, LGALS3, LINGO2, LMO2, LRTM1, MACC1, MADCAM1, MAEL, MALL, MAPK8IP1, MATK, MATN1, MC4R, MCF2L, MCMDC2, MCOLN3, MEGF11, MLC1, MMEL1, MMP9, MMRN1, MYCT1, MYLK4, MYT1, NDRG1, NHS, NHSL2, NMNAT3, NPAS2, NPTX2, NR4A3, NRCAM, NTRK3, NUAK1, OTOGL, OTOP1, OTX2, OVOL2, P2RX6, PAH, PAX1, PHKA2, PJVK, PLCB2, PLCD4, PLCXD1, PLEK2, PLEKHS1, PPDPFL, PPP1R9A, PRKCB, PROX1, PRSS35, PRUNE2, PSCA, PSTPIP2, PTPN3, RAB37, RAC2, RASSF9, RBBP8NL, RBM47, RETREG1, RIC8A, RIN3, ROPN1L, RSPO2, RXRG, SACK1H, SARM1, SASH3, SATB2, SCARF1, SCN3A, SELE, SELP, SERINC2, SH3TC1, SHC4, SIGIRR, SLC30A10, SLC60A1, SLC6A1, SMOC1, SPNS3, STEAP3, STK31, STYK1, SVOPL, SYCP2, SYT13, SYT8, TCTN3, TEK, TENM1, TENT5D, TGM2, THBS2, TIE1, TMEM163, TOX, TP53I11, TPH1, TRPM1, TSNAXIP1, TTLL2, UPP1, VSTM2A, WEE2, XYLT2, ZBBX, ZBTB40, ZBTB6, ZNF488

Column: elife-28415-fig1-data1.xlsx-Front_v_Stream_13and15_overlap-Name
Genes (36): ACTC1, ACTG2, ADAMTSL3, ANXA1, ASS1, C1QTNF12, CALCA, CHRNA3, CLDN16, COLEC11, DIRAS2, DLX6, DPYS, FGF3, FOXG1, GABRE, GATA5, GATA6, HAND1, ITGB1BP2, KAZALD1, MOV10L1, MYOM1, NEUROD1, NKX2-5, NKX2-6, NOX3, PRDM12, RBPMS2, SLC16A12, SOX10, TAGLN, TLX1, TNNI1, TNNT2, ZPLD1

Column: elife-28415-fig4-data1.xlsx-DEG_info_HH11_cluster1_dn_txt-Name
Caption: neural crest cells at the invasive front cluster together by developmental stage (Figure 4A; **Figure 4—source data 1**)  Single-cell RNA-seq differential expression gene lists for all invasive front subpopulation comparisons.All differential expression thresholds were set at log2 FC greater than 2 or less than −2 and adjusted p value less than 0.05. Individual comparisons of invasive front subpopulations to all other cells isolated in vivo are displayed as individual tabs within the spreadsheet. Mean RPKM and the percentage of cells within each subpopulation that express each gene are also listed
Genes (142): ABCG2, ACTA1, ACTG2, ADGRG6, AIF1L, AKR1D1, AMIGO3, ANXA11, APBB1IP, ARHGAP28, ARL11, BCHE, CALD1, CAMKK1, CDH1, CDH11, CERKL, CFC1B, CIDEA, CLDN1, COL25A1, COL9A3, CORO2B, CPED1, CREG1, DACT1, DACT2, DLC1, DLX1, DLX3, DLX5, DUSP6, EBF1, EBF2, EBF3, ECRG4, EDNRB, ELK3, EMILIN2, ENC1, ENTPD1, EPB41L3, ETS1, EYA1, EYA2, F2RL3, FABP3, FAS, FHDC1, FHL2, FLI1, FOXC2, FRMD6, GAL, GCNT1, GFPT2, GJC2, GNG4, GPX3, GYPC, HEXB, HEY1, HLX, HSPA4, IL1RAP, INPP4B, IRAK2, ITGB3, KAZALD1, KHDC4, KIF25, LBH, LGALS3, LHX9, LMCD1, LMO4, LPAR1, LUM, MAB21L2, MAP3K5, MAPKAPK2, MDFIC, MEF2C, METTL27, MMRN2, MSC, MXRA5, MXRA7, NEDD9, NGFR, NIBAN2, PACSIN1, PCP4, PDE4D, PDGFRA, PFN2, PHACTR1, PHLDA2, PLXNA4, PRRX1, PRRX2, RASGRP1, RASGRP3, RASL11B, RCSD1, RFTN2, RHOJ, RNLS, RXRG, S100A11, S100A13, SASH1, SDC4, SH3PXD2A, SHISA2, SIX1, SLC25A48, SLIT3, SMOC2, SNAI1, SOX10, SPINT1, SPRY2, ST3GAL1, STARD8, TBX3, TC2N, TFAP2B, TFAP2C, TFAP2E, TMEM108, TMEM204, TMEM26, TNC, TUBB6, TWIST1, UAP1L1, UBA7, VEGFD, VILL, WFDC1, ZCCHC24

Column: elife-28415-fig4-data1.xlsx-DEG_info_HH11_cluster1_up_txt-Name
Genes (165): ADA, ADAMTS8, ADGRV1, ADH6, AGMO, AGTRAP, AICDA, ANKFN1, APC2, APOH, ARHGDIG, ARL15, ATP10B, BEGAIN, BOC, CAPSL, CASZ1, CCDC124, CDH2, CDH20, CDH6, CDHR1, CELSR2, CERS1, CHODL, CKB, CLYBL, CNIH3, CPXM2, CRB2, CRYGN, CSRNP3, CTSC, CTSZ, DCLK1, DKK3, DMBX1, DRAXIN, DRP2, EFCC1, EFNB2, EPHA4, EPHA7, EPHB1, F9, FABP7, FAH, FAM180A, FAM181A, FAM20C, FAM222A, FGD4, FNDC5, FST, FZD10, GALNT14, GC, GDF10, GLI1, GLRA3, GNAO1, GREB1L, GRIA4, GRM3, GRM5, HMGCLL1, HOXA3, HOXB1, HOXB3, HRH1, HTR1E, HTR7, IRX1, ITGB2, JAM2, KCNA4, KCNK16, KCNS1, KIF1A, KSR1, LAMP5, LARGE2, LIX1, LMO3, LRATD2, LRIG1, LRP2, LRRC72, LRRC9, LRRN4, MARK3, MCTP1, MEOX2, METRN, MLPH, MST1R, MSX1, NDP, NEGR1, NFASC, NGEF, NHS, NKAIN1, NKD1, NPTX1, NUAK2, NXNL1, OLIG3, OTOF, P2RY2, PLA1A, PLAC8, PLCH1, PLEK2, PLXNA2, PROCA1, PRSS35, PTGER3, PTN, PTPN7, PTPRN2, RASD2, RASSF2, RCAN2, RFX4, RGCC, RGS7, RPH3A, RSPO3, RTN4RL1, SHROOM3, SLC14A2, SLC1A3, SLC39A12, SLC5A1, SLCO2A1, SLIT2, SOX13, SPP1, SSTR1, STON2, SULT1C4, SYN3, SYT14, TENM2, TENM4, TM6SF2, TMEM119, TMEM52B, TRABD2A, TRPC6, TTR, UBASH3A, UNC5D, VIPR2, VSIG1, VSTM2A, VWA5B2, WNT7B, ZFHX4, ZIC1, ZIC3, ZNF385D, ZNF703, ZNRF3

Column: elife-28415-fig4-data1.xlsx-DEG_info_HH11_cluster2_dn_txt-Name
Genes (688): ABCA1, ABCA12, ABCA13, ABHD3, ABI3BP, ABLIM1, ABLIM2, ACACB, ACSL5, ACTC1, ACTG2, ACVRL1, ADAM19, ADAMTS10, ADAMTS13, ADAMTS18, ADAMTS2, ADAMTSL3, ADCY2, ADCYAP1R1, ADGB, ADGRG2, ADPRHL1, ADRA1D, AGR2, AGTR2, AGXT, AIF1L, AIRE, AKR1C1, ALB, ALCAM, ALDH1A3, AMER2, ANO1, ANTXR1, AOAH, AOC1, APLNR, APOBEC2, APOH, AQP3, AR, AREG, ARHGAP24, ARHGAP25, ARHGAP40, ARHGAP6, ARHGAP8, ARHGEF37, ARID5B, ASB15, ASB2, ASIC4, ATF3, ATP12A, ATP2B2, ATP7B, B4GALNT3, BAIAP2L2, BAMBI, BARX1, BATF, BCL6, BCL9L, BEST3, BHLHE40, BIN2, BMP2, BMPR1B, BOC, BPIFB3, BRICD5, C17orf58, C1QTNF12, C1QTNF6, C7, CA2, CA6, CACNA1E, CALD1, CALHM5, CAPN8, CARD10, CARD11, CARMIL3, CASR, CASZ1, CBFA2T3, CBX7, CCBE1, CCDC170, CCDC3, CCN4, CCNA1, CD200, CD34, CD99L2, CDH8, CDHR2, CDK18, CDS1, CELSR2, CFAP161, CFAP77, CHGB, CHL1, CHRDL1, CHRNA10, CHRNA3, CHRNA6, CHRNB4, CHST1, CIDEA, CITED4, CLCA2, CLDN11, CLDN16, CLIC6, CLMP, CMTM8, CNKSR1, CNMD, CNTFR, COL12A1, COLEC11, COLEC12, CORO2A, CPA6, CPEB2, CPEB4, CPED1, CPLX2, CPM, CPN1, CRP, CRYBA2, CSF1R, CSMD3, CSRP2, CSRP3, CTBS, CTNNA3, CTSS, CXCL12, CYB561, CYGB, CYP17A1, CYP26A1, CYP26C1, DACH1, DACT1, DBNDD2, DBX1, DBX2, DCN, DDC, DES, DIO1, DIPK2B, DIXDC1, DLK1, DLL1, DLX1, DLX3, DLX6, DMRT2, DMRT3, DNAH5, DOC2B, DOK2, DOK7, DPYS, DSCAM, DSCAML1, DSP, EBF3, EDIL3, EDN1, EFCC1, EFEMP1, EGFL7, ELMOD1, ELN, EMILIN2, EMILIN3, ENDOD1, ENPP3, ENPP7, EOMES, EPAS1, EPCAM, EPHA5, EPN3, EPYC, ERBB4, ESAM, ESM1, ESR2, ESRP1, ESYT3, EYA1, EYA2, EZR, F13A1, F2RL1, F7, FA2H, FAM110C, FAM20A, FAM81A, FAS, FBLN2, FES, FEV, FGF10, FGF16, FGF18, FGF20, FGF3, FGF7, FGF8, FIBIN, FLI1, FLT4, FOXC2, FOXG1, FOXI3, FOXL2, FOXO1, FREM1, FSCN2, FST, FXYD6, GABRA2, GABRA5, GAL, GASK1B, GATA4, GATA5, GATA6, GDF10, GDF2, GFRA4, GGT7, GHDC, GJB6, GK5, GMIP, GPC3, GPR156, GPR160, GPX3, GRB7, GREM1, GRHL2, GRIK3, GRIN2B, GRM3, GRM5, GRP, GSTA3, GSTT1, GUCY1A2, GUCY2C, HAND1, HEG1, HGFAC, HHATL, HHEX, HIC1, HLX, HMX2, HNF1B, HOXA3, HPGD, HPSE2, HPX, HRH1, HRH2, HS3ST1, HS3ST5, HSBP1L1, HSD17B2, HTR1F, HUNK, IFI27L2, IGFBP2, IGFBP7, IGSF1, IGSF10, IL13RA2, IL20RA, INSYN1, IRX1, IRX6, ISL1, ISM1, ITGA6, ITGA8, ITGB5, ITGBL1, ITM2C, JAG1, JAKMIP1, KAZALD1, KCNA5, KCNB2, KCNE4, KCNG1, KCNH7, KCNJ16, KCNJ2, KCNQ1, KCNS2, KCNS3, KCNU1, KCTD12, KERA, KIAA1217, KIF19, KIF26A, KLF4, KLHDC8B, KLHL14, KLHL31, KLHL32, KLHL4, KLHL40, KLHL6, KRT78, LAD1, LAMA4, LAMP5, LCAT, LDHA, LECT2, LGI1, LINGO2, LINGO3, LITAF, LMO2, LMO7, LMOD1, LPAR1, LPL, LRRC2, LRRC32, LRRC3B, LRRC52, LRRC56, LRRTM3, LUM, LUZP2, LYPD6B, MAB21L1, MAB21L2, MAB21L4, MACC1, MAL2, MAP1B, MAP3K15, MAP3K8, MAP7, MAP7D2, MARVELD3, MASP1, MB, MECOM, MEOX2, MFAP3L, MGAT4C, MICAL2, MID1, MMP2, MMP9, MOV10, MOV10L1, MSC, MSLN, MUSK, MXRA5, MYCT1, MYF5, MYF6, MYH13, MYH14, MYH7, MYL1, MYL2, MYO1H, MYO5C, MYOCD, MYT1, NANOS1, NBEAL2, NCF4, NEUROD1, NEUROD4, NFIB, NHLH1, NIBAN1, NIPAL2, NKX2-5, NKX2-6, NKX2-8, NME1, NMNAT3, NOL4, NPBWR2, NPFFR2, NPY, NPY5R, NR0B1, NR5A2, NRG2, NRP1, NRSN1, NTN1, NUAK1, NXPH2, OBSCN, ODF2L, OLFML2B, OLIG3, OPN3, OR11A1, OSR1, OTOG, OTOP1, OTX2, OVOL2, PADI1, PAK5, PAMR1, PAPPA, PARD6A, PAWR, PAX2, PCARE, PCBD1, PCDH10, PCDHA11, PCP4, PDE11A, PDGFB, PDLIM3, PDZK1IP1, PDZRN4, PHLDB2, PITX2, PJVK, PKD1L3, PKIA, PKP2, PLA1A, PLAAT1, PLCD4, PLCXD1, PLEKHH1, PLEKHS1, PLVAP, POPDC2, POPDC3, POU4F3, PPP1R17, PPP2R2C, PRDM12, PRDM8, PRELP, PRICKLE1, PRLR, PRR16, PRRX1, PRRX2, PRSS23, PTCHD1, PTPRT, PTPRZ1, RAB37, RAB3B, RAC2, RAMP2, RASD2, RASGEF1C, RASSF6, RASSF7, RASSF9, RAX, RBBP8NL, RBM47, RBPMS2, RERG, RET, RETREG1, RFLNB, RFX4, RGCC, RGS3, RGS7, RGS8, RHOV, RIN3, RIPPLY3, ROBO3, ROS1, RSAD2, RSPH9, RSPO1, RTN4RL1, RUNX1T1, RUNX2, RUNX3, RUSC2, SACK1F, SAMD11, SAMSN1, SATB2, SCEL, SCN5A, SDCBP2, SELENOP, SEMA3B, SEMA3C, SEMA4G, SEMA5A, SERPINI1, SFRP5, SGMS2, SGPP2, SH2B2, SH3BGRL2, SH3TC1, SHISA2, SHISAL1, SHROOM2, SIGIRR, SIM1, SIX1, SKAP1, SLC12A1, SLC12A8, SLC16A12, SLC17A8, SLC22A7, SLC24A2, SLC26A4, SLC28A3, SLC2A12, SLC2A5, SLC30A10, SLC38A6, SLC39A12, SLC39A8, SLC46A3, SLC47A2, SLC6A1, SLC6A7, SLC7A10, SLITRK3, SMAD6, SMPX, SMYD1, SNAI1, SNAP91, SNTA1, SOCS2, SOCS3, SOWAHA, SP5, SPHKAP, SPINK5, SPINK7, SPTSSB, SRMS, SRRM3, SSPN, SSTR3, STEAP4, STK31, SULF2, SULT1C4, SUSD4, SUSD5, SVEP1, SYBU, SYNJ2, SYNPO2, SYNPO2L, SYT17, SYT2, SYT4, SYT8, SYTL3, TAFA1, TAFA2, TAGAP, TAGLN3, TAT, TBX2, TBX20, TC2N, TCF15, TCF21, TEKT5, TENM3, TENM4, TENT5A, TF, TFAP2C, TFPI, TFPI2, TGFB2, TGM2, TGM4, THSD4, TLE5, TLL2, TLR4, TLX1, TLX2, TMEM119, TMEM163, TMEM196, TMEM229B, TMEM45A, TMEM47, TMEM8B, TMOD2, TMPRSS13, TMPRSS3, TNFRSF8, TNFSF11, TNNI1, TNNI2, TNNT2, TOB1, TP63, TRABD2A, TRAF3IP3, TRHDE, TRIM27, TRIM55, TRPA1, TRPC6, TRPV3, TSC22D3, TSHZ2, TSPAN1, TSPAN13, TTC29, TTC36, TTC39A, TTLL2, UGT8, UNC45B, UNC5A, UNC5B, UPB1, UPK1B, USP2, UTS2R, VCAM1, VEGFD, VGLL1, VIPR2, VIT, WDR17, WFDC1, WFDC2, WFIKKN2, WIF1, WIPF3, WNK2, WNT2B, WNT4, WNT5B, WNT7B, XIRP1, XRRA1, ZAP70, ZIC1, ZNF385B, ZNF488, ZNF536, ZNF608, ZP4, ZPLD1

Column: elife-28415-fig4-data1.xlsx-DEG_info_HH11_cluster2_up_txt-Name
Genes (114): AANAT, ABTB2, ACAN, ADAM11, ADGRG3, AMZ1, ANGPTL4, ANKK1, ANKRD29, AQP12A, ARHGAP45, ATP8A2, AXDND1, BCL2L14, BICDL1, CAPN3, CAV3, CCDC141, CD44, CD83, CDH7, CELF4, CHRNA9, CLVS1, CNP, COXFA4L3, CSMD1, CXCR4, DACT2, DHX58, EDNRB, EGF, ELFN2, EPCIP, FAM13C, FFAR4, FHL2, FMN2, GABRA6, GAL3ST1, GALNT15, GBE1, GCG, GFRA3, GJB1, GNAT2, GPR151, GPR68, HAPLN2, HBG1, HBG2, HIVEP2, IL17REL, JAKMIP3, KRT222, LAMC2, LAPTM5, LRFN2, LTK, MAP3K5, MC1R, MGAT3, MIEF1, MRAP2, MUC5AC, NETO1, NFATC2, NIM1K, NINJ2, NOG, NPHS2, NR4A2, ODAD2, OTOF, OTOGL, PAQR7, PAX3, PHYHIPL, PKD1, PLXNA4, PRSS56, PSTPIP2, RBP4, RBPJL, RFX8, RGR, RGS22, RHOBTB3, RNF222, RPRML, SCRG1, SLC4A5, SLC5A12, SMPD3, SOX10, SOX8, SPAM1, SPP2, SYCP1, TBX6, TDRD5, TEC, TFAP2B, TMC3, TMEM156, TNFAIP3, TRHR, TRIM67, TRPM2, TRPV4, TSPAN10, TXK, WDR72, XAF1

Column: elife-28415-fig4-data1.xlsx-DEG_info_HH13_Lead_like_up_txt-Name
Genes (41): ADIPOQ, AIFM3, BMP15, C6orf58, CAPN8, CCNA1, CDHR4, CFAP184, CRACR2A, FGF7, GPR83, HOGA1, JADE2, KCNK15, NFE2L1, NOX3, NOXO1, NPBWR2, NPY5R, NUAK2, OIT3, OPRL1, OSMR, OVOL2, PCARE, PLEKHG7, PTAFR, RAB44, RNF212, SH2D2A, SLC17A8, SLC5A7, SOST, STMN4, TAGLN2, TBX4, TMEM117, TNS4, VNN1, WNT4, ZPLD1

Column: elife-28415-fig4-data1.xlsx-DEG_info_HH15_Lead_like_dn_txt-Name
Genes (455): AASS, ABCA4, ABCC8, ABCC9, ABTB2, ACE, ACTA1, ACTN2, ADAM19, ADAM22, ADAMTS15, ADAMTS18, ADAMTSL3, ADCY7, ADCY8, ADCYAP1, ADGB, ADGRB2, ADGRG2, ADGRV1, ADPRHL1, AFF3, AGR2, AGTPBP1, AGTR2, ALCAM, ALOX5AP, ALPK2, AMIGO3, ANKMY1, ANKRD22, ANKRD24, ANO6, APLNR, APOA1, AQP1, ARHGEF38, ARHGEF4, ARMC2, ARPP21, ASTN1, ATCAY, ATP8B1, B4GALNT3, BANK1, BCO2, BDNF, BLNK, BMP4, BPIFB3, CA10, CABP7, CAPN6, CAPSL, CASZ1, CAVIN4, CBLN4, CCDC125, CCDC181, CCDC88C, CCNY, CD93, CDH1, CDH10, CDH2, CDH3, CDH4, CDH5, CDH7, CDHR3, CDS1, CFAP44, CFAP45, CFAP69, CFD, CGN, CHAT, CHL1, CHRNA7, CHST13, CIDEA, CKB, CKMT2, CLCA2, CLDN1, CLDN11, CLDN4, CMC4, CMTM8, CNTN2, COL13A1, COL9A1, COLEC11, COLQ, CORO2A, CPLX2, CRB2, CRHR1, CRHR2, CRYAB, CRYBA1, CSMD1, CSMD3, CSRP3, CXCR4, CYB561, CYFIP2, CYP1B1, CYP26C1, CYYR1, DACH1, DACT2, DAG1, DAPP1, DBNDD1, DCDC2, DCX, DGKI, DMD, DMRTB1, DNAH5, DNAJC6, DOCK8, DOCK9, DRAXIN, DSP, EBF2, EFNB2, ELAPOR2, ELMO1, ELOVL4, ELOVL7, EMCN, ENPP1, ENTPD3, EPAS1, EPCAM, EPHA1, EPHA4, EPHA7, ESRP1, ESRP2, ESYT3, EZR, F2RL1, FA2H, FAM131B, FBLN7, FBXO16, FGD4, FGF3, FGF8, FHDC1, FHL2, FHOD3, FILIP1, FOXG1, FOXI3, FOXP4, FSTL4, GABRG3, GAL3ST1, GALNT17, GALNT6, GAP43, GATA3, GCHFR, GDAP1L1, GDF10, GFRA1, GFRA2, GHDC, GJB6, GNAO1, GPR157, GPR158, GPR37L1, GREM2, GRHL2, GRIA3, GRID2, GRIK3, GRIN3B, GRIP2, GRM4, GSTA3, GUCA1C, HAPLN2, HBG1, HBZ, HCK, HOXB1, HPGDS, HS3ST1, HSPB1, IFI27L2, IGSF10, IGSF11, IL13RA1, IL17REL, IL20RA, INSC, IRF6, IRX1, IRX4, IRX6, ISL1, ISLR2, ITGB1BP2, KCNK3, KCNQ1, KCNT2, KCTD17, KIF1A, KIF26A, KIT, KLF15, KLHL32, KRT5, KRT75, KRT78, KRT8, LAMA5, LAPTM4B, LIX1, LMOD1, LMX1A, LRP2, LRRN2, LTK, MACC1, MAL2, MAN2B2, MANSC4, MAP1B, MAP7D2, MAPK13, MAPK8IP1, MASP2, MATN1, MATN4, MCTP2, MGAT5B, MMEL1, MMP23B, MOV10, MOXD1, MPZL3, MYBPH, MYF5, MYF6, MYO5C, NAV2, NAV3, NBL1, NCALD, NCAM1, NDRG1, NEFL, NEFM, NELL1, NES, NEUROD1, NFASC, NHLH1, NHS, NHSL2, NIBAN1, NINJ2, NIPAL4, NKD1, NKX2-5, NKX2-6, NLGN1, NME1, NOG, NPAS3, NPNT, NRCAM, NTF3, NTM, NTN3, NTRK1, OPCML, OPTC, OTOG, OTULINL, P2RY4, PAK1, PAQR7, PARD3B, PAWR, PAX1, PCDH15, PCSK2, PDE4DIP, PDGFA, PDGFC, PDLIM1, PERP, PGBD5, PITPNM2, PITX2, PKD2L2, PKP2, PLCG2, PLEKHA6, PLEKHS1, PLK2, PLP1, PLXDC2, PLXNA2, PODXL, POPDC2, POU6F2, PPARGC1A, PPFIA2, PPM1H, PPP1R1C, PPP2R2C, PRDM12, PRKG2, PRPS2, PRRG4, PRSS35, PRX, PTN, PTPN3, PTPN7, PTPRF, PTPRZ1, RAB26, RASGEF1B, RASL12, RASSF6, RASSF7, RBBP8NL, RETREG1, RFX4, RHOF, RHOU, RIMS4, RIPK4, RSPH9, RSPO1, RSPO3, RTN4R, RYR2, SACK1G, SCG2, SCGN, SCN5A, SCNN1B, SCRN1, SCUBE2, SELP, SEMA3B, SEMA6B, SEMA6D, SEZ6L, SFRP2, SH3BGR, SHANK2, SHISA2, SIDT1, SIX1, SLC12A3, SLC16A2, SLC16A5, SLC1A3, SLC24A4, SLC29A4, SLC2A9, SLC38A6, SLC39A8, SLC4A8, SLC60A1, SLITRK3, SMIM5, SMPD3, SNTG2, SOX10, SP5, SPINK7, ST18, ST8SIA1, STAC, STK32A, STK32C, STMN2, STRA6, SULF2, SYBU, SYNC, SYNDIG1, SYNDIG1L, SYT16, SYT8, TAGLN, TAGLN3, TBXAS1, TC2N, TCF21, TCTN3, TEK, TGFB2, THBS2, THSD1, THSD7A, TIE1, TIMP4, TJP3, TLE5, TLX1, TMC5, TMEFF2, TMEM100, TMEM132B, TMEM132C, TMEM268, TMEM47, TMEM61, TMEM82, TNNC2, TNNI1, TPH2, TRABD2A, TRABD2B, TRAPPC3L, TRIM2, TRPM3, TRPM6, TSPAN13, TSPO2, TTC9, TTN, TUBB6, TUSC3, UGT8, UNC5A, USP2, VRTN, VSX2, VTN, VWDE, WFDC2, WNK2, WNT4, WNT5B, WSCD2, XKR5, ZDHHC23, ZNF385B, ZNF703, ZPLD1

Column: elife-28415-fig4-data1.xlsx-DEG_info_HH15_Lead_like_up_txt-Name
Genes (50): ABCC2, ACVRL1, ALX1, BARX1, BEST3, CAPN14, CPED1, CSPG4, CXCL12, DLX1, DLX5, DLX6, EVI2A, EXPH5, FGL1, FHL5, GABRG2, GAL, GLDN, GUCY1A2, INPP4B, KCNK9, MAB21L1, MAB21L2, MME, MXRA5, NMNAT3, OVCH2, PCP4, PLVAP, PPP1R14C, RASGRP3, RBP1, S1PR4, SCN2A, SEMA5B, SH2D5, SLC67A1, SPRY4, SPTB, STK31, STOM, SYNE3, TFAP2C, TRPV3, TSC22D3, VGLL3, WNT5A, ZDHHC2, ZNF804B

Column: elife-28415-fig4-data1.xlsx-DEG_info_Trailblazer_dn_txt-Name
Genes (311): ABI3BP, ACACB, ACBD7, ACOT12, ACSL5, ACSL6, ADAMTSL1, ADCY7, ADH6, ADRA2C, AGR3, AMIGO2, AMIGO3, AMPH, ANKDD1B, ANKFN1, ANOS1, ANXA10, AOAH, APC2, APOH, ARHGAP15, ASAP3, ASB14, ATP7B, B3GNT7, BATF, BCHE, BCL2L14, BPIFB3, BTBD17, C11orf16, C16orf89, CA13, CABP7, CAPN9, CBLN4, CCDC170, CCDC180, CDH10, CDH7, CDHR4, CFAP65, CFAP99, CHGA, CHRNA10, CHRNA3, CLDN10, CNGB1, CNKSR3, CNP, CNTN1, COL20A1, COL25A1, COL6A2, COL9A3, COMTD1, CORIN, CPA6, CRHR1, CRISPLD2, CRP, CRYAB, CRYBA4, CYP21A2, DACT2, DAZL, DCLK1, DIPK1A, DLX1, DLX5, DLX6, DMRT1, DNAJC28, DOCK8, DRAXIN, DSCAM, DTX4, ECRG4, EDNRB, ELAVL2, ELF3, ENC1, EOMES, EPHA4, ERP27, ESPN, ETNK2, EVA1A, FABP7, FAM181A, FAM20C, FGD4, FHL5, FOXD1, FOXN1, FRMPD1, FSTL5, FYB2, GABRA1, GABRE, GAL, GAL3ST1, GASK1A, GBE1, GDF10, GDF2, GDPD4, GLIS3, GNA14, GNG13, GNG4, GPC6, GPM6A, GPM6B, GPR139, GPR37L1, GRIA4, GRM1, GTSF1, HABP2, HBEGF, HCN2, HES5, HES6, HMGCS2, HMX2, HORMAD2, HOXA2, HOXD3, HS3ST6, HTR1E, HTRA1, HTRA3, IL12RB2, ITGB2, ITGB3, ITPK1, JAK3, KCNG1, KCNJ3, KCNMB4, KCNU1, KIF19, LAMB4, LHCGR, LMX1A, LMX1B, LOXHD1, LRRC3B, LTK, MAB21L1, MAB21L2, MAMDC2, MAP3K15, MAPK8IP1, MARVELD3, MAT1A, MATN1, MC1R, MCOLN3, MEGF10, MEOX2, MGAT5B, MKX, MLC1, MMP17, MMRN1, MOCOS, MOXD1, MPEG1, MPZ, MSX1, MTERF2, MYBL1, MYLK, MYT1L, NEU4, NEURL1, NEURL1B, NEURL2, NEUROD1, NFATC1, NGF, NMUR1, NOL4, NPFFR2, NPHS2, NR2F1, NR4A2, NRAP, NXPH1, NYAP2, OCA2, ODAD2, OLFM1, OLIG3, OPRL1, OTOGL, PADI3, PAG1, PAX3, PCP4, PHF21B, PHYHIPL, PKDCC, PLCD3, PLEKHS1, PLIN5, PLP1, PLS1, PPDPFL, PPM1J, PPP2R2C, PRDM12, PRL, PROCA1, PROK2, PRSS56, PRSS57, PSCA, PSD2, PTPN6, PTPRR, PURG, RAB44, RAB7B, RBP4, RDH8, REEP6, RFX4, RGR, RGS8, RLBP1, ROS1, RPH3A, RPP25, RPRML, RSAD2, RSPO3, RTN4RL1, RXRG, SAMD5, SAMSN1, SCGN, SEC16B, SELP, SEZ6L, SLC12A3, SLC14A2, SLC1A3, SLC45A2, SLC4A10, SLC6A1, SLCO2A1, SLCO4A1, SLITRK5, SMPD3, SNX22, SOX10, SOX2, SPATA4, SPRY4, SSTR1, SSTR3, ST18, ST6GALNAC1, ST8SIA3, STAP1, STK31, STK36, SULT1C4, SUSD3, SYN3, TAFA1, TAGLN3, TAT, TEKT2, TFAP2A, TFAP2B, TFAP2C, TFAP2E, TLX2, TM6SF2, TMC5, TMEM117, TMEM156, TMEM255B, TMEM45A, TNC, TNNT3, TOGARAM2, TRARG1, TRIM66, TRIM67, TRPC7, TRPM2, TRPM8, TRPV4, TSPAN10, UPP2, WDR27, WDR72, WNT7B, WSCD2, YJEFN3, ZBBX, ZIC1, ZMAT4, ZNFX1, ZPLD1
